Source: Rummagene, which extracts columns of genes from supplementary tables. Genes are given as human symbols even where the study used another organism, and not in the table's order.

Genes (7): ATP5PF, F10, F3, F5, F7, F8, F9
Column: 41467_2022_34611_MOESM4_ESM.xlsx-Ferret_NW-10_2_ID50
Caption: Raw data used for the generation of Figs. **1**  Supplementary Data 1

Paper: PMC9652339
